Paper: PMC8792769
Gene lists read by software from the paper's tables and supplementary files (Rummagene). Names were converted to human gene symbols, whatever the organism studied; row order is not kept.

Column: fmolb-08-792540.nxml--Aging-related_genes
Caption: and AGTR1 expressions displayed marked up-regulation in AS than non-AS samples (Figures 1A,B and **Table 2**)  AS-specific aging-related genesCEBPBMAPK14SP1ERCC3ABL1SOD2BAK1ERCC1FASEFEMP1PARP1PTGS2MXD1ERCC4SHC1HTRA2MAP3K5ERCC5AGTR1GSK3BAPEX1LMNB1PYCR1STAT5BPSEN1PPARGVCPPPP1CA
Genes (28): ERCC1, LMNB1, MAPK14, PPARG, ERCC4, EFEMP1, PTGS2, VCP, CEBPB, FAS, PARP1, MXD1, PYCR1, PSEN1, BAK1, SHC1, STAT5B, GSK3B, APEX1, PPP1CA, SP1, SOD2, ERCC5, AGTR1, ERCC3, HTRA2, ABL1, MAP3K5
